Paper: PMC11497720
Gene lists read by software from the paper's tables and supplementary files (Rummagene). Names were converted to human gene symbols, whatever the organism studied; row order is not kept.

Column: ALZ-20-6632.nxml-TABLE_1-Target_used_for_immunocapture
Genes (7): ATP1A3, GAP43, GPM6A, L1CAM, NCAM1, NLGN3, SNAP25
